Paper: PMC3398158
Source: Rummagene, which extracts columns of genes from supplementary tables. Genes are given as human symbols even where the study used another organism, and not in the table's order.

Column: v1.xml-Table_1-gene_abbreviation
Genes (17): ADAM12, ANOS1, FBLN5, FBN2, FGF1, GAB2, GALP, IGF1R, MAPK8, MFAP4, MMP3, NXT1, PCDH7, PRSS38, SEMA6A, SLIT3, SMOC2
